Paper: PMC8829122
Source: Rummagene, which extracts columns of genes from supplementary tables. Genes are given as human symbols even where the study used another organism, and not in the table's order.

Column: Table2.XLSX-DPSC_ECM_Signature-Unnamed_5
Caption: Click here for additional data file
Genes (26): COL4A1 LOXL3 WNT5A FMOD VCAN MUC5B CST3 AGRN COL8A1 IGFBP2 P3H1 HAPLN1 LGALS1 CLEC11A IL25 FGB ECM1 GPC1 EFEMP1 CXCL6 TIMP1 COL1A1 COL12A1 SERPINH1 GDF15 SEMA3A

Column: Table2.XLSX-DPSC_ECM_Signature-Unnamed_8
Caption: Click here for additional data file
Genes (12): CTSD LOXL2 FBLN2 HCFC1 PLXNB2 THSD4 IGFBP7 COL3A1 COL22A1 TGFB2 COL15A1 TNC

Column: Table1.DOCX-0-Gene
Caption: Click here for additional data file
Genes (5): TBP BGLAP RUNX2 COL1A1 SDHA
